Gene lists read by software from the paper's tables and supplementary files (Rummagene). Names were converted to human gene symbols, whatever the organism studied; row order is not kept.

Genes (6): CASP3 CDH19 CYP2C19 DAB2IP DCLRE1C ITGA9
Column: 12885_2014_5069_MOESM1_ESM.docx-2-Disrupted
Caption: The exact breakpoints of CYP2C**1**  Additional file 1: Table S1: Primers used in multiplex PCR. Table S2. Primers used for the detection of other metabolizer phenotypes described in CYP2C19. Table S3. Correspondence of microarray based and sequencing confirmed genomic coordinates for the breakpoints. Table S4. Tumor characteristics of CDH19 deletion allele carriers compared with the tumors of non-carrier unselected breast cancer cases. (DOCX 28 KB)

Paper: PMC4265448
